Paper: PMC10625880
Source: Rummagene, which extracts columns of genes from supplementary tables. Genes are given as human symbols even where the study used another organism, and not in the table's order.

Column: ijhf-5-201-s007.xls-ijhf-5-201-s007-Supplementary_Table_6_Summary_of_upstream_regulators
Caption: The top 5 upstream regulators found in this study are listed in Table 2 (**Supplementary Table 6**)  Supplementary Table 6Summary of upstream regulators
Genes (14): ABCB6 BRD3 CA4 CLOCK EPO FAS FOXO3 GATA1 HIPK2 ITCH KLF1 KLF13 NCKAP1L TJP2

Column: ijhf-5-201-s002.xls-ijhf-5-201-s002-Supplementary_Table_1_DEGs_in_HOHF_group_vs_non-HOHF_group
Caption: and 2 were downregulated. The full list of DEGs is provided as supplementary material (**Supplementary Table 1**)  Supplementary Table 1DEGs in HOHF group vs. non-HOHF group
Genes (115): ADIPOR1 AHSP ALAS2 ANK1 ANKRD9 ARHGEF12 ASCC2 ATG9A ATOSB ATP6V0C BAG1 BCL2L1 BLVRB BNIP3L BPGM BSG C9orf78 CA1 CCNDBP1 CDC34 CNPPD1 DCAF12 DMTN DNAJB2 E2F2 EPB41 EPB42 ERAP2 FAM117A FBXO7 FECH FKBP8 FOXO3 FOXO4 FURIN GMPR GSPT1 GUCD1 GUK1 GYPC HAGH HDGF HK1 HLA-DQB1 HPS1 JAZF1 KAT2B LRP10 MAF1 MAP2K3 MARCHF8 MBNL3 MED25 MICAL2 MIMS2 MKRN1 MPP1 MXI1 NCOA4 NFIX NUDT4 OPTN OSBP2 PHOSPHO1 PINK1 PIP4K2A PITHD1 PPM1A PSME4 PSMF1 R3HDM4 RAD23A RALBP1 RANBP10 RAP1GAP RBM38 RIOK3 RNF10 RNF11 RNF123 SEC14L1 SEC62 SELENBP1 SIAH2 SLC1A5 SLC25A37 SLC25A39 SLC4A1 SLC6A8 SLC7A5 SNCA SPECC1 SPTB STK11 STRADB TCP11L2 TENT5C TERF2IP TMCC2 TMEM63B TNS1 TOP1 TRAK2 TRIM58 UBB UBE2H UBE2O UBXN6 WBP2 WNK1 WWC3 YBX3 YOD1 YPEL3 ZER1
